Paper: PMC7648748
Gene lists read by software from the paper's tables and supplementary files (Rummagene). Names were converted to human gene symbols, whatever the organism studied; row order is not kept.

Column: 41598_2020_76234_MOESM5_ESM.xlsx-2fc_fdr0_05-Unnamed_1
Caption: Supplementary Information
Genes (145): ADCYAP1R1, AHCYL1, ALDOB, AP3S2, ARF6, ARHGEF39, AZIN2, BCL11A, BDH1, BIK, BIRC5, BMF, BRCA1, BRD2, BSG, BTG1, BUB1, BUB1B, CAPN1, CCNA2, CCNB2, CCNB3, CD1B, CDC20, CDH1, CDK1, CDK2, CDX2, CENPI, CENPK, CENPL, CENPN, CENPP, CHTF8, CKAP2, CKS1B, CKS2, CLDN2, CREG1, CSF3R, CSRP2, CYCS, CYP26A1, DAG1, DCTD, DHCR24, DHFR, DIO2, DNA2, EDN2, ERBB2, ERBB3, EXO1, FAAP24, FOXD2, GAS2L3, GIT1, GPX2, GSTA3, GSTO1, GTSE1, H3C10, HMOX1, HOXB8, IFI27L2, IHH, IL22, INIP, ITGA3, JUN, KDSR, KIF20A, KIF4A, KNSTRN, KPNA2, LDB1, LDHA, LITAF, LMNB1, LRP8, LRTOMT, MAD2L1, MCL1, MCM2, MIS12, MLXIPL, MMP10, MYL1, MYL11, NCOA1, NCOA4, NEK2, NFE2L1, NGEF, NMRAL1, NPAS2, NPL, NUF2, NUSAP1, OCLN, OLFM4, P2RX1, PAIP1, PBK, PC, PCK2, PCMTD1, PLEKHM1, PLK1, PNRC1, PTGER4, PTP4A1, PTTG1, RAB5A, RAD51, RHOB, RRM1, SELENOH, SLC4A2, SLC6A6, SLC8A3, SLC9A1, SMARCA4, SMC2, SNRPG, SORL1, SP1, SP8, SPC25, STXBP1, TBX3, THRA, TK1, TOP2A, TPX2, TRAIP, TUBA3E, TUBB, UCK2, ULK3, USF1, VPS16, ZFP36L1, ZFP36L2, ZNF609

Column: 41598_2020_76234_MOESM5_ESM.xlsx-Enriced_KEGG_Network-Genes
Caption: Supplementary Information
Genes (23): BUB1, BUB1B, CCNA2, CCNB2, CCNB3, CDC20, CDK1, CDK2, CYCS, DCTD, DGUOK, GPX2, GSTA3, GSTO1, GTSE1, MAD2L1, MCM2, PLK1, PTTG1, RRM1, SGO1, TK1, UCK2

Column: 41598_2020_76234_MOESM4_ESM.xlsx-2fc_fdr0_05-Unnamed_1
Caption: Supplementary Information
Genes (166): ACTA1, ADIPOQ, AGTR1, AKAP19, AMACR, ANKRD1, APEH, APOH, ATP5F1B, BDH1, BFSP1, CA3, CARNS1, CCDC12, CCDC80, CD24, CDIP1, CDK5, CFAP36, CHCHD2, CHRNA5, CKMT2, CNP, COL18A1, COL1A2, COL3A1, CRYL1, CTNNA2, CTNNA3, CX3CL1, DHCR24, DKK3, DYRK2, EAF2, ENO3, EPHX2, ERBB2, ETFDH, FABP5, FBXO32, FDFT1, GAPDH, GART, GATAD1, GATM, GJA4, GJB2, GJB6, GLRX, GLS, GLUL, GOT2, GPCPD1, GPI, HDAC9, HES4, HIBADH, HPGD, IDH3B, IL13RA2, IL15, IMMP2L, INHBA, JMJD1C, LDHA, LGALS1, LINGO1, LPL, LRRC20, LSS, MAFB, MAFF, MAPDA, MB, MCEE, MCL1, MME, MPST, MYL1, MYL11, MYLK2, MYOG, NKIRAS2, NME5, NOX4, NRGN, ORM1, PABPC1, PAIP1, PAK1, PAQR7, PARK7, PCGF5, PDK4, PDP1, PDXK, PEBP1, PFKL, PFKM, PGAM1, PGK1, PGM1, PGP, PHTF2, PKM, PLEKHM1, PNPLA4, PPP1R7, PRKAG3, RET, RFTN2, RHOC, RMDN1, RPL17, RPL22L1, RPL29, RPL37, RPL6, RPL9, RPS3, RPS4X, S100A10, SDC3, SEMA3F, SHISA2, SIRT5, SLC11A2, SLC16A9, SLC26A5, SLC27A1, SLC38A4, SLC8A3, SNCG, SOBP, SOCS1, SOX18, SPARC, SPINK5, SQLE, ST6GALNAC4, STIM1, SUCLA2, TCF15, TCP11L2, TEAD1, TET2, TGFB3, TM4SF1, TM6SF1, TMEM41A, TNNC1, TNNI2, TNNT3, TOGARAM2, TPI1, TPM1, TRIM25, TSC22D1, TTR, TUBB, UCP3, USP15, VAMP1, VTN, XPA, ZFP36L2

Column: 41598_2020_76234_MOESM4_ESM.xlsx-Top10_enriced_KEGG_Network-Genes
Caption: Supplementary Information
Genes (51): ADIPOQ, AMACR, AMY1A, APOC3, ATP5F1B, BDH1, CKMT2, CPT2, CRYL1, DHCR24, ENO3, EPHX2, FABP5, FDFT1, GAPDH, GART, GATM, GLS, GLUL, GOT2, GPI, HIBADH, IDH3B, LDHA, LPL, LSS, MCEE, MPST, MTHFD2, NME5, PDXK, PFKL, PFKM, PGAM1, PGK1, PGM1, PGP, PKM, RPL17, RPL22L1, RPL29, RPL37, RPL6, RPL9, RPS3, RPS4X, SLC27A1, SQLE, ST6GALNAC4, SUCLA2, TPI1

Column: 41598_2020_76234_MOESM6_ESM.xlsx-2fc_fdr0_05-Unnamed_1
Caption: Supplementary Information
Genes (171): ABHD17C, ACSBG2, ADGRG6, ALAS1, ALDOB, ANK3, ANPEP, APEH, APOA1, APOH, AQP9, ARHGAP40, ATP2A3, BDH1, BDKRB2, BDNF, BMP4, BOK, C1S, C3, C3AR1, C6, C7, C8B, CACFD1, CACNA1B, CALD1, CAMK2A, CANT1, CARD11, CCKAR, CCL1, CCR2, CCR5, CD48, CD74, CD80, CD86, CDH13, CDH2, CHAC1, CKB, CLDN10, CNRIP1, COL4A2, CPN1, CREG1, CRTAM, CTSK, CTSS, CYB5R2, CYBB, CYTH4, DACT1, DMD, DNASE2B, DPYS, DYRK2, ELAVL4, ERBB2, F9, FABP3, FCER1G, FETUB, FGA, FGB, FGF1, FGF13, FGG, FHL5, FYB1, GADD45A, GADD45B, GC, GJC2, GLUL, GORASP1, GPR34, HAS2, HAVCR1, HLA-DMA, HPD, HPGD, ID2, ID3, IFI27L2, IGFBP4, IKZF1, IL17RD, IL2RG, ITGA1, ITGB2, ITIH2, ITPK1, KANK1, LBH, LCAT, LCP1, LCP2, LECT2, LHFPL5, LIMS1, LRP8, LSS, LXN, MAP2K3, MAT1A, MICALL1, MID1IP1, MSMO1, MST1R, MT3, MT4, MYC, MYO1F, NGEF, NLRC5, NME4, NTRK2, OAF, P2RY8, P3H2, PAH, PAIP1, PALM2AKAP2, PCDH1, PLEK, POPDC1, PPARGC1A, PRDX1, PRKAG2, PRL, PTPRC, PTPRU, PYGL, RAB40B, RAC2, RGS18, RGS3, S100A9, SDC4, SERPINB10, SH2D1B, SHC1, SLC38A4, SLC4A2, SLC6A9, SLC8A1, SLCO1B3, SMYD1, SPI1, SSBP3, ST6GALNAC4, STXBP3, SULT1B1, TAGLN, TENT5A, TFEC, TFRC, TIMM10, TLR4, TLR7, TREM2, TSC22D1, TTR, TUBB, VNN1, XCR1, XDH, ZFAND6, ZFP36L1

Column: 41598_2020_76234_MOESM6_ESM.xlsx-Enriced_KEGG_Network-Genes
Caption: Supplementary Information
Genes (41): ALDOB, ATP2A3, BDKRB2, BDNF, C3, CACNA1B, CAMK2A, CCKAR, CCR2, CCR5, CD80, CD86, CDH2, CLDN10, CTSK, CTSS, ERBB2, FGF1, FGF13, GADD45A, GADD45B, GLUL, HLA-DMA, IL2RG, ITGB2, MAP2K3, MAT1A, MBL2, MYC, NTRK2, PAH, PRL, PTPRC, RAC2, SDC4, SLC8A1, TFRC, TLR4, TLR7, TUBB, XCR1

Column: 41598_2020_76234_MOESM3_ESM.xlsx-2fc_fdr0_05-Unnamed_1; 41598_2020_76234_MOESM3_ESM.xlsx-2fc_fdr0_05-Gene_information
Caption: Supplementary Information
Genes (267): ABCD3, ABHD5, ACAA1, ACACA, ACSBG1, AHCYL1, AKR1D1, ALDOC, AMN, ANKRD22, ANPEP, ANXA1, ANXA5, AP3S2, ASNS, ATOH8, AZIN2, B4GALT6, BIRC5, BMF, BORA, BRCA1, BRINP1, BSG, BUB1B, C3AR1, C9orf152, CALCRL, CASP14, CAT, CCL1, CCNA2, CCNB2, CCNB3, CD151, CD28, CD80, CDC20, CDCA3, CDH5, CDK1, CDK2, CDK3, CDKN3, CENPF, CENPI, CENPK, CENPM, CENPN, CENPP, CEPT1, CETP, CKAP2, CLDND1, COCH, CPT1A, CSRP1, CTNNB1, CTSD, CTSO, CYBB, DNA2, DNAJC12, DNAJC6, DTL, EBAG9, EFHD1, ELMO3, ENHO, ERBB3, ERN1, FABP1, FAR1, FASN, FBF1, FETUB, FGF1, FKBP5, GATA6, GATM, GFRA2, GJA1, GJB1, GK5, GLCCI1, GLUL, GSTA3, GSTO1, GTSE1, H3C10, HADHA, HBEGF, HJURP, HMGCL, HMGCS1, HSD3B2, ID4, IFI6, IFIT5, IGFBP1, IL12B, IL18, IL33R, INSIG2, KCNMB1, KDSR, KIF11, KIF18A, KIF23, KIF4A, KLF6, KNSTRN, KPNA2, LDB1, LDHA, LDHB, LGALS1, LGALS3, LHX8, LPL, LYG2, MAD2L1, MAP1LC3B, MARCO, MBOAT2, MCM2, MCM3, MCM5, MCM6, METTL21A, MFGE8, MGP, MINAR1, MIS12, MMP9, MPC1, MRAS, MRPS16, MRPS18A, MSN, MVB12A, MX1, MYL4, NCAPH, NDC80, NDFIP2, NDUFV3, NEK2, NEU3, NIM1K, NLGN3, NR3C2, NTRK2, NUF2, NUMA1, NUMB, NUP37, NUSAP1, ORC1, P2RX1, PAIP1, PALMD, PAQR7, PBK, PC, PCK1, PCK2, PCMTD1, PDHA1, PDHB, PDK4, PDXK, PER2, PGM1, PGRMC2, PID1, PLA2G4A, PLAU, PLIN1, PLIN4, PLK1, PNRC2, PPARG, PRLR, PRXL2A, PTTG1, PYCR2, RAD51, RASSF3, RFC2, RFC3, RHOB, RIPOR2, RMDN1, RPL22L1, RPS29, RSU1, S100A10, S100A11, S100A6, S100A9, SALL1, SAMD11, SCTR, SEC16B, SERINC2, SERPINA4, SERPINB10, SERTAD2, SFRP1, SGK1, SIRT2, SLBP, SLC31A1, SLC35H1, SLC51A, SLC7A1, SLC7A2, SMARCA4, SMC2, SNRPA1, SOCS3, SPC25, SPI1, SPP2, SRSF5, SSX2IP, STMN1, SULT1B1, SYPL1, SZRD1, TACC3, TBX19, TBX3, TEN1, TERF1, THBS2, TIPE1, TK1, TLCD1, TLCD4, TMEM41A, TMEM41B, TMSB15B, TMSB4X, TNFSF10, TOP2A, TPT1, TPX2, TRPA1, TSC22D3, TSKU, TTR, TUBA1C, TUBA3E, TUBB4B, TUBB6, UCHL1, UGP2, USF1, VSNL1, WEE1, WNT11, WWP1, ZBTB16, ZFP36L1, ZP1

Column: 41598_2020_76234_MOESM3_ESM.xlsx-Top10_enriced_KEGG_Network-Gene_symbol
Caption: Supplementary Information
Genes (45): ACAA1, ACACA, ALDOC, ANPEP, APOC3, BUB1B, CAT, CCNA2, CCNB2, CCNB3, CDC20, CDK1, CDK2, CPT1A, DNA2, FABP1, GSTA3, GSTO1, HADHA, HMGCS1, LDHA, LDHB, LPL, MAD2L1, MCM2, MCM3, MCM5, MCM6, ORC1, PC, PCK1, PCK2, PDHA1, PDHB, PGM1, PLIN1, PLK1, PPARG, PTTG1, PYCR2, RFC2, RFC3, SGO1, UGP2, WEE1
